Source: Rummagene, which extracts columns of genes from supplementary tables. Genes are given as human symbols even where the study used another organism, and not in the table's order.

Genes (6): APOBEC3B APOBEC3C APOBEC3D APOBEC3F APOBEC3G APOBEC3H
Column: v1.xml-TABLE_2-Protein

Paper: PMC4857191
